Paper: PMC8573049
Gene lists read by software from the paper's tables and supplementary files (Rummagene). Names were converted to human gene symbols, whatever the organism studied; row order is not kept.

Column: main.nxml--PE
Caption: Tubes 1 and 2 (**Table 6**)  Monoclonal antibodies combinations recommended for the diagnosis of AMLCD34CD11bCD14+CD34CD71CD4CD34+CD117CD22CD117
Genes (9): ANPEP CD33 CSPG4 ENPP3 FCGR1A IL3RA KIT MME NCAM1

Column: main.nxml--FITC
Caption: Tubes 1 and 2 (**Table 6**)  Monoclonal antibodies combinations recommended for the diagnosis of AMLCD34CD11bCD14+CD34CD71CD4CD34+CD117CD22CD117
Genes (6): CD2 CD36 CD38 CD44 FUT4 PTPRC

Column: main.nxml--APC
Caption: Tubes 1 and 2 (**Table 6**)  Monoclonal antibodies combinations recommended for the diagnosis of AMLCD34CD11bCD14+CD34CD71CD4CD34+CD117CD22CD117
Genes (5): CD22 CD34 CD4 KIT TFRC

Column: mmc2.doc-0-MoAb
Genes (11): CD2 CD36 CD38 CD44 CD58 CD7 CD8A FUT4 ITGB3 MPO PTPRC

Column: mmc2.doc-0-MoAb_1
Genes (15): ANPEP CD19 CD22 CD33 CD7 CD9 CD99 CEACAM6 CSPG4 ENPP3 FCGR1A IL3RA KIT MME NCAM1

Column: mmc2.doc-0-MoAb_2
Genes (13): CD14 CD19 CD22 CD34 CD4 CD5 CD81 IL3RA KIT MME NCAM1 PTPRC TFRC
